Paper: PMC7211135
Source: Rummagene, which extracts columns of genes from supplementary tables. Genes are given as human symbols even where the study used another organism, and not in the table's order.

Column: v1.xml-Table_2-Gene
Genes (35): TBXAS1, INPP5D, CD96, TJP2, TNFRSF19, FBXW4, FOXO1, UBE2O, SPTBN4, PPP2R5C, TRIM29, APOB, ERBB4, PRKCQ, PIAS1, BMPR1B, MOV10, CSK, DAPK2, RNF217, PRKG1, PRKN, DCC, KIF5B, ADCY9, NLRP4, SEC61G, NCOA2, MARK3, KPNA5, PAK3, TGFA, DNM3, TRIP12, VCL

Column: v1.xml-Table_3-Gene
Genes (51): BMPR1A, OSBPL1A, SATB1, RPS6KA2, CD300LD, SPTA1, PIK3CA, PDE4A, NLRP1, ATP6V1C2, EDAR, PRKN, TRAF5, MALT1, MX1, ASB17, SIGLEC15, MMP14, FGFR2, TLN2, KLHL3, MEF2A, TNFSF13B, ZNRF2, KCNH8, ATP6V0A1, PSMC1, DYNC2H1, DAPK1, PSMB6, VAV3, KEAP1, TNFRSF1A, PRKG1, APOB, TRPC1, CD80, TNFRSF10A, MYO10, IL7R, STK24, WIPF1, ITPR2, NRG3, CAMK4, MAP3K5, HECTD2, AP1S3, LY86, NRG1, LAMTOR2

Column: v1.xml-Table_4-Gene
Genes (11): NRG1, PRKCQ, PIK3CA, SIGLEC15, TRIM29, TJP2, KLHL3, TRPC1, KEAP1, UBE2O, CD96
